Source: Rummagene, which extracts columns of genes from supplementary tables. Genes are given as human symbols even where the study used another organism, and not in the table's order.

Genes (24): SH2B1 AMT TCTA NICN1 TUFM GBX2 STK24 MST1 IP6K3 ATXN2L FAM24A CEP170 BTN1A1 KATNAL2 UQCC2 RABEP2 C10orf88 BSN ATP2A1 TET2 RNF123 ASB18 HMGN4 APEH
Column: mp2014188x6.xlsx-Edu_yrs_Top25_Genes-Unnamed_1
Caption: Click here for additional data file

Genes (25): ASB18 PSD GBF1 CCDC14 ROPN1 PIK3C2B MSANTD1 ELOVL3 PPP1R15B TRAIP ARL6IP4 OGFOD2 TET2 IP6K1 RNF123 ITPR3 MST1R GBX2 IP6K3 AMIGO3 UBA7 UQCC2 PITPNM2 NFKB2 PITX3
Column: mp2014188x6.xlsx-College_Top25_Genes-Unnamed_1
Caption: Click here for additional data file

Genes (19): MAPK4 HSPA1B GFRA3 SLC44A4 ANAPC4 TRIT1 GABPB2 NEU1 CALM2 ZBTB12 BTNL2 FNBP1L YTHDC1 EHMT2 PIP HLA-DRB1 PDIA6 TSBP1 ATP6V1C2
Column: mp2014188x5.xlsx-CHIC_top20_genes-Unnamed_1
Caption: Click here for additional data file

Genes (174): PDIA3 PMEL TRIM37 UPB1 MTMR4 SLC26A6 NSF ATRIP ELL3 GNL3 MFAP1 SUSD2 JRKL TNRC6B GUCD1 TP53BP1 MED30 GET1 SPATA19 PCDH17 ATF7IP WDR76 MMRN2 DAG1 PSMG1 INKA1 APEH SERINC4 WNT3 GSTT1 NECTIN2 HSF5 DGKA SEPTIN3 PDSS2 SNRPD3 UQCRC1 ATP2A1 RAD51C TUBGCP4 ERBB3 IQCK CD19 TMA7 GGT1 AMIGO3 GGT5 AMT USP4 IP6K2 ALAS1 CELSR3 ETV3 PSD RHOA FBXW12 COL16A1 TCF20 RNF43 TMIGD1 CAMKV C3orf62 SERF2 TMEM89 STIMATE CCL21 LRRC37A ZNF628 ITIH1 CKMT1A ZNF654 PEF1 MST1 TREX1 GMPPB ZNF821 PPM1E FCGR2A ABCG1 IKZF4 TLR9 NEK4 PARN CHD8 SRF SH2B1 CCDC82 AKAP6 SPINK8 UBA7 HCRTR1 SEPTIN4 BLMH GBF1 HID1 HSPA6 SFMBT1 IHO1 HMGN1 IP6K1 SPCS1 PBRM1 CNOT2 NT5DC2 CDK2 CENPM PLXNB1 C3orf38 NFKB2 CKMT1B MST1R SUOX ISOC2 FCGR3A TRAIP OTOP2 BRWD1 LRRC75B TOMM40 ALS2 MAPT BSN RPGRIP1 CGGBP1 MAPDA SHISA5 CABIN1 TEX14 ZSCAN29 CDH7 TCTA LCMT2 SPPL2C ELOVL3 TMEM161B ITIH3 BNC1 CDR2L RABEP2 SSBP2 CRHR1 NICN1 MAP1A SLC6A4 OTOP3 PITX3 DNPH1 SUPT16H KANSL1 ATXN2L CDK15 RPS26 RNF123 GLT8D1 STAB1 HYPK NCKIPSD PPIP5K1 STRC ITIH4 CCDC51 TWF2 MUSTN1 STH TUFM RAB5B KNOP1 CPD CATSPER2 NAT14 USH1G GPX1 PPM1M WBP2NL
Column: mp2014188x4.xlsx-TableS4-Unnamed_1
Caption: Click here for additional data file

Genes (39): PSMG1 SEPTIN4 HSF5 LRRC8D SKA2 BSN NT5DC2 CTNNA2 FHIT RPS26 BRWD1 TCF20 STAB1 ERBB3 MTMR4 PCDH17 CDKAL1 ABCG1 NICN1 CADM2 TOMM40 IKZF4 RAD51C HMGN1 PSMD14 IP6K2 GFAP MYH11 RAB5B APOC1 PPM1E AKAP6 NECTIN2 TRIM37 RNF43 NRG1 SUOX TEX14 RHOA
Column: mp2014188x3.xlsx-TableS3-Unnamed_3
Caption: Click here for additional data file

Paper: PMC4356746
